Paper: PMC6294627
Source: Rummagene, which extracts columns of genes from supplementary tables. Genes are given as human symbols even where the study used another organism, and not in the table's order.

Column: bsr-38-bsr20171175.nxml--STATs
Caption: correlation of other STATs with TP53 mutation was not significant for breast cancer patients (**Table 4**)  Correlation of STATs mRNA high expression with OS in TP53 mutation status of breast cancer patientsSTAT1STAT2STAT3STAT4STAT5aSTAT5bSTAT6
Genes (5): STAT1, STAT2, STAT3, STAT6, STAT4
